Gene lists read by software from the paper's tables and supplementary files (Rummagene). Names were converted to human gene symbols, whatever the organism studied; row order is not kept.

Genes (14): ADCYAP1 BRD2 CEBPA CREB1 FGF1 HEXIM1 HIF1A HOXB9 IFNG IL6 KLF6 MSX2 NR2E1 WNT11
Column: 12931_2020_1306_MOESM1_ESM.docx-4-Upstream_Regulator
Caption: Following LCM, RNA of sufficient quality was isolated from **1**  Additional file 1: Table S1. RIN and mRNA concentrations from samples used for transcriptome analysis. Table S2. List of downregulated genes in CCAM epithelium compared to control zones. These genes were selected using Ingenuity software with a filter p value ≤0.05 and a 1.2-fold alteration of probe expression. Table S3. List of upregulated genes in CCAM epithelium compared to control zones. These genes were selected using Ingenuity software with a filter p value ≤0.05 and a 1.2-fold alteration of probe expression. Table S4. Pathway analysis. Table S5. Upstream analysis

Paper: PMC7001206
